Paper: PMC4136869
Source: Rummagene, which extracts columns of genes from supplementary tables. Genes are given as human symbols even where the study used another organism, and not in the table's order.

Column: pone.0105393.s011.xlsx-Sheet1-Table_S7_Comparison_of_target_gene_expression_in_tumors_and_organ_specific_controls_p_0_05_p_0_01_p_0_001
Caption: TMBIM4, JUNB, IL4R, and LY75 have significant differential expressions in tumor and control (p<0.05, **Table S7**)  (XLSX)  Click here for additional data file
Genes (13): H1-0, MGST3, RCAN1, JUNB, SEMA3E, NAA38, TMBIM4, LY75, HMBOX1, IL4R, THNSL2, SERPINB9, TAPBPL

Column: pone.0105393.s006.xlsx-Sheet1-Table_S2_Genes_with_significant_associations_with_their_cis_SNPs_A_significant_association_was_defined_as_FDR_0_05
Caption: loci and 159 unique cis-genes. Genes and their significant associated cis-eQTLs are listed in **Table S2**  (XLSX)  Click here for additional data file
Genes (157): LTF, ZDHHC13, ACSS3, FBLN5, TUBB2B, CARD8, MRPL34, ERAP2, ENDOD1, ANKRD36B, NAA38, CLEC4A, TBL1XR1, NCAPD2, ETFRF1, PDIA3, CPNE1, RCAN1, RWDD2B, PDIA6, ZC2HC1A, SLCO3A1, ACKR1, PRPH, ANKRD27, SLC25A23, THBS4, ANXA5, DPM3, NME7, STYXL1, HMBOX1, LIPT1, ZNF232, MFHAS1, TFDP1, F2RL1, ADI1, ANXA4, UFSP2, HSPBAP1, IQCB1, PMAIP1, LY75, UBFD1, PIGZ, GNAO1, NMRK1, TSPAN14, TSPAN12, NUDT2, ZDHHC14, ELP5, NUP42, ADGRF5, SRSF6, NIF3L1, HPR, MXRA7, ZNF654, GPC1, BTN3A2, HPF1, PIGN, AMFR, IGFLR1, IL4R, MTR, APPL1, LARS2, SMAD7, GSTM3, TSPYL5, SPCS3, MED4, DOCK4, NR1D2, SPATA20, LDAH, QRSL1, SMYD3, PBLD, LSG1, GALR1, MRPL19, S100A13, LIAS, THNSL2, MGMT, KLHDC10, HNRNPL, LOX, NLGN1, NT5DC3, USP36, HLA-DQB1, SECISBP2L, GLTP, TIMM22, MIDEAS, TAPBPL, UBE3C, EML1, HLA-DQA1, THTPA, SAMHD1, CAT, TCTN3, CEP192, PNMA1, PIK3C2B, MYOM2, CRYZ, JUNB, ZNHIT3, NUCKS1, DNAJC15, GSTT1, RIOX2, ADAMDEC1, MGST3, SQLE, PGAP6, TLCD3A, GIMAP5, CD151, PSMD5, TMEM80, WDR41, POLE3, PSPH, TMBIM4, ZNF85, ZNF124, SEMA3E, PSMB8, ZNF135, TM7SF3, MPRIP, FTSJ3, SOHLH2, SERPINB9, SURF1, ACP6, AGA, PLAC8, KYAT3, ZSCAN26, DNAJC17, GCFC2, ZNF266, FJX1, MAN2B1, HDDC2, NQO2, TREX1, H1-0

Column: pone.0105393.s005.xlsx-Sheet1-Table_S1_Significant_associations_beteen_gene_and_cis-eQTL_A_significant_association_was_defined_as_FDR_0_05
Caption: of 985 significant associations were identified after adjusting (FDR<0.05) with P value< = 2.835e-05 (**Table S1**)  (XLSX)  Click here for additional data file
Genes (157): ACP6, MRPL19, NCAPD2, GIMAP5, IGFLR1, FTSJ3, SQLE, NR1D2, CLEC4A, ANXA5, UBFD1, POLE3, GPC1, HPF1, QRSL1, SRSF6, TIMM22, PNMA1, NT5DC3, NQO2, JUNB, UBE3C, HNRNPL, LIPT1, ETFRF1, SLC25A23, PBLD, CRYZ, SAMHD1, NIF3L1, GNAO1, ZNF232, SLCO3A1, NUDT2, PIGZ, CARD8, MGMT, SERPINB9, ZNF266, RCAN1, TMEM80, TREX1, HSPBAP1, PDIA6, ELP5, LARS2, PSMD5, HLA-DQB1, PSPH, TBL1XR1, LY75, MTR, HPR, MAN2B1, NME7, AGA, MPRIP, LIAS, THNSL2, NUCKS1, ZDHHC13, SECISBP2L, LSM8, RWDD2B, CAT, CPNE1, MIDEAS, TCTN3, TSPAN12, GSTM3, ERAP2, ANXA4, PIGN, MXRA7, SMAD7, GLTP, TSPAN14, LDAH, MED4, STYXL1, ADGRF5, SMYD3, SURF1, HDDC2, ACKR1, TLCD3A, DNAJC17, MRPL34, DPM3, RIOX2, ANKRD36B, NMRK1, MFHAS1, KLHDC10, APPL1, F2RL1, ZSCAN26, AMFR, MGST3, SOHLH2, GCFC2, GSTT1, MYOM2, PLAC8, ZNHIT3, TAPBPL, LTF, ZNF654, NLGN1, THBS4, DNAJC15, ENDOD1, ZNF135, GALR1, PRPH, ADAMDEC1, ZC2HC1A, ZNF124, TM7SF3, BTN3A2, ACSS3, KYAT3, UFSP2, THTPA, TMBIM4, PIK3C2B, DOCK4, WDR41, LSG1, NUP42, HLA-DQA1, ADI1, HMBOX1, CD151, EML1, ANKRD27, PDIA3, ZNF85, SEMA3E, PMAIP1, TSPYL5, LOX, PSMB8, USP36, TUBB2B, IQCB1, FBLN5, CEP192, PGAP6, FJX1, H1-0, S100A13, IL4R, TFDP1, SPCS3, SPATA20, ZDHHC14

Column: pone.0105393.s008.xlsx-Sheet1-Table_S4_cis-eQTLs_shared_between_GBM_and_normal_tissue_cell_line_in_regulomeDB_Approximately_57_of_cis-eQTLs_identified_from_GBM_are_shown_in_regulomeDB
Caption: shared cis-eQTL associations between GBM and cell lines/normal tissues in RegulomeDB are listed in **Table S4**  (XLSX)  Click here for additional data file
Genes (91): GIMAP5, DNAJC15, TCTN3, MXRA7, LARS2, SOHLH2, HLA-DQA1, TIMM22, TMEM80, WDR41, CAT, UBFD1, GSTT1, HMBOX1, F2RL1, SURF1, THBS4, PSMD5, HPR, NR1D2, NCAPD2, KYAT3, CRYZ, BTN3A2, ANKRD27, CLEC4A, MPRIP, MRPL34, CD151, LIPT1, ZNF124, LDAH, LIAS, TREX1, UFSP2, PGAP6, SERPINB9, HNRNPL, MFHAS1, NUDT2, AMFR, GSTM3, USP36, PIGN, TAPBPL, ACP6, THNSL2, ZNHIT3, TMBIM4, ADAMDEC1, PBLD, SECISBP2L, QRSL1, PSMB8, S100A13, NME7, IGFLR1, HSPBAP1, ZNF266, MYOM2, RWDD2B, CEP192, PIGZ, LSG1, ZNF654, ADI1, SPATA20, CARD8, FTSJ3, ERAP2, MIDEAS, MRPL19, NUP42, ELP5, TM7SF3, IQCB1, ZC2HC1A, HDDC2, MGMT, MED4, NUCKS1, PLAC8, PSPH, ZDHHC14, NMRK1, CPNE1, H1-0, NQO2, HLA-DQB1, STYXL1, MGST3
